Paper: PMC7947863
Gene lists read by software from the paper's tables and supplementary files (Rummagene). Names were converted to human gene symbols, whatever the organism studied; row order is not kept.

Column: fonc-11-641343.nxml--Targets
Genes (13): FUS, LATS2, PEBP1, UBA52, FUBP3, STAT3, HOXD3, SMAD4, UPF1, BOP1, MUC1, SMAD2, FOXC2
